Paper: PMC11245525
Source: Rummagene, which extracts columns of genes from supplementary tables. Genes are given as human symbols even where the study used another organism, and not in the table's order.

Column: 41467_2024_Article_50262.nxml-Table_1-TSG
Genes (60): VHL, PEBP1, NF1, HAT1, TSC1, TXNIP, DLC1, CDC73, DKK3, KDM6A, DUSP1, APC, LIFR, IDH1, KAT2A, HDAC7, MAP2K4, KMT2C, KAT2B, MGMT, EP300, SIRT1, CHD4, CREBBP, SRCAP, NCOR1, KISS1R, KAT6B, TET2, PPP2CA, TGFBR2, INPP5D, GPR68, HDAC5, PRMT5, GATA3, RASSF1, CHD5, PTEN, HIC1, ARHGDIB, PBRM1, ARID1A, TIMP3, NISCH, MBD1, SMARCA2, STK11, GSN, CASP8, INPP4B, CDH13, RB1, ARID2, KAT5, AKAP12, THBS1, BMP4, MED23, FHIT

Column: 41467_2024_Article_50262.nxml-Table_1-TSG_2
Genes (38): ASXL1, BRD7, SMARCA4, BRD4, DAPK1, CDKN2B, PTPN14, KDM1A, NF2, CHD7, DOT1L, SMARCB1, CDH1, MEN1, TET1, WT1, CDKN2A, CD82, NME1, DNMT3B, MAPK14, DRG1, IDH2, BRCA2, FBXW7, BRMS1, MSH2, DNMT1, MBD2, HDAC2, BRCA1, DNMT3A, EHMT2, PRMT1, EZH2, SERPINB5, GSTP1, DUSP12

Column: 41467_2024_Article_50262.nxml-Table_2-Co-stimulators
Genes (23): TNFRSF14, CD86, TNFRSF18, PTPRC, TNFSF14, CD244, CD226, CD48, CD40, CD247, ICOSLG, CD160, CEACAM1, CD27, CD70, CD80, ICOS, TNFRSF9, CD3E, CD47, TNFRSF4, CD28, CD40LG

Column: 41467_2024_Article_50262.nxml-Table_2-Inhibitors
Genes (21): KIR3DL1, CD276, CD274, SIRPA, LAG3, CD47, LGALS9, PDCD1, CXCR4, NT5E, CCR4, TIGIT, CTLA4, BTLA, IDO1, PDCD1LG2, CSF1R, PVR, VTCN1, HAVCR2, TGFB1
